Paper: PMC8117623
Gene lists read by software from the paper's tables and supplementary files (Rummagene). Names were converted to human gene symbols, whatever the organism studied; row order is not kept.

Column: 12967_2021_2870_MOESM3_ESM.xlsx-Sheet1-gene; 12967_2021_2870_MOESM13_ESM.xlsx-Sheet1-gene
Caption: specimen in TCGA, it’s found that the stemness of PCa cells of Gleason grade **3**  Additional file 3. Table S2. Results of differential expression of stemness genes in MEmagenta module
Genes (527): UBE2S, CEBPG, GPN1, TYMS, PRR11, TCOF1, TIMM17A, INCENP, TXNRD1, CBX1, RAI14, PCNA, UBE2A, CSE1L, RFC5, INTS13, APEX2, CDC7, RNF19A, KIF18B, REEP4, EZH2, USP39, HSPD1, YEATS2, CDK16, MCM4, EIF2S2, ZGRF1, DEPDC1B, MTHFD2, RAN, ZNF530, PLXNA1, CCT5, CELF5, ARHGAP6, UBE2T, CCNF, CENPF, LMNB1, IMMT, PIMREG, TRIP13, CCDC51, KIF18A, PPIL1, PLK4, PGD, RNF8, IQGAP3, DNMT1, BRI3BP, MIF4GD, CAPZA1, RBBP7, SGO2, SHCBP1, HMGB3, TPPP, TEDC2, CACYBP, PUM3, P4HA1, PSMD10, POLE2, CEP72, MCM8, GAS2L3, FDFT1, DHX37, RNFT2, VDAC3, PRIM1, MKI67, NUDT19, EIF2S1, EI24, LIG1, NACC1, PANK1, MELK, FANCA, TARS1, RFC2, AURKB, AIFM1, RAB28, BMP6, CENPH, HELLS, KPNA2, DCAF4, SCAP, RAD54L, CCDC18, WDHD1, CHSY3, TRIM65, JPT1, TBCCD1, GINS2, SPRING1, FAM111B, CENPQ, RBL1, SCLT1, TUBA1C, TTC13, TUBB, DROSHA, FANCI, KIF2C, TMEM132A, CEP250, IARS2, CKAP2L, DONSON, TNFRSF18, CDCA5, URB2, RRM2, DDIAS, E2F1, HJURP, PPIF, TOP2A, TCFL5, CEP85, LIMK1, MYBL2, PNPT1, RACGAP1, BUB1, SPC25, STEEP1, HAUS8, STIP1, DIAPH3, NUF2, SAE1, ENSA, CENPK, BOLA2-SMG1P6, PSMC1, PRC1, MTFR2, CDC25A, HDGF, XPO5, BRIX1, CENPU, XPOT, GINS1, KIF23, PFKFB2, SLX4, RABIF, CLN5, MASTL, E2F3, DNAJC9, CASP3, CDK2, RFC4, DNAJA3, CIP2A, PDHA1, SLC6A8, DHFR, FANCG, GRSF1, CHEK2, MAP4K4, TROAP, KIF15, IRAK1, TIPRL, SLC25A19, FH, DTL, KCTD5, CEP55, CENPI, TAF5L, PGAM5, STX3, XPNPEP3, FOXK2, CDK4, TAF4, IFT52, POC1A, COA7, TOP3A, NAT10, ANKLE2, EDARADD, WDR53, IPO9, PSMA5, ERO1B, ASPM, FOXM1, SPAG5, TACC3, MCM6, DSN1, KLK3, NKX3-2, NCAPH, TMEM97, INPPL1, ANAPC7, KPNB1, ARL6IP1, ELK1, SGO1, ARHGAP11A, CENPA, KLK2, MDC1, SLC35A2, NUSAP1, MCM7, CDCA3, BTBD10, ZNF93, SMC2, PSMD2, TRAIP, CBX3, ZNF461, SPDL1, MCM3, RAD54B, FAM220A, PABIR2, TPX2, SQLE, SMC4, FSAF1, C5orf34, TDP1, LMNB2, CKS1B, BRCA1, EFTUD2, HASPIN, PSME3, ERI1, SUB1, PTTG1, CCNE2, PAIP1, POLD1, TMEM52, BAK1, TOMM40L, ZNF512B, CCNB1, ST3GAL1, ERCC6L, CCNB2, FIGNL1, ACTL6A, UBQLN4, JPH1, VBP1, MCM2, RAD51, NUDT1, FLVCR1, RUVBL1, OIP5, SPC24, SPAG1, PSMA6, SKA2, ATPSCKMT, SHMT2, ZNF324B, CSTF3, BIRC5, E2F2, RPAP3, MCM10, SLC5A6, ZWINT, MCM5, FBXO5, WDR76, PCLAF, PBK, NKIRAS2, RCC2, TMEM201, SPP1, GINS3, ZNF622, LSG1, GMPS, PHLDA2, GEN1, ANLN, CLPB, KNOP1, SDHA, DNMT3B, DDX20, CNOT9, GPSM2, NCAPG2, ATAD5, PRPS1, UBFD1, TTL, GID8, C6orf62, PSRC1, KNL1, SRPK1, ZBTB35, OXCT1, RAD1, POP1, KIF11, NSUN2, H2AX, KIF4A, MTHFD1, POLD3, SPEF2, MSL3, PPAT, VARS1, UBAP2L, HCCS, GGH, ASF1B, CDK5R1, HPRT1, C1QTNF6, WDR62, CCNE1, XPO7, NOL10, KIF24, DCTPP1, PRLR, GPI, FANCD2, GTSE1, SIPA1L2, ZNF367, ORC1, POLA2, PWP1, PSMC3IP, TIMELESS, RMI2, XYLB, BUB1B, TICRR, PIF1, DENR, CDCA4, KNTC1, PKMYT1, CDC25C, CENPP, ANXA3, E2F8, PGK1, NMU, TIMM8A, CDC20, RAE1, DARS2, ORC6, CKAP5, C18orf54, MND1, TBC1D24, GEMIN2, BUB3, NCAPD2, PSMD14, CPSF3, TCF3, CHCHD3, CDC6, EXO1, STMN1, TRIM59, PKM, CHEK1, TCF19, UBE2V1, PIGW, UHRF1, CHAF1A, CENPL, MYO19, SCML2, DSCC1, NUP107, CKS2, PRMT3, RFWD3, TMPO, ZNF124, CKLF, ARHGEF39, NDC1, MIS18A, NCAPG, GNAI3, DLGAP5, PHF6, TUNAR, NEMP1, ECT2, TK1, NUP62, TFB2M, FDPS, LIN9, PUS7, FARSB, CDC45, CENPE, PLAA, CDKN3, FIRRM, UBL4A, GINS4, NOP56, APOBEC3B, SKA3, SLBP, FEN1, HROB, TUBA1B, SLC7A6, CASK, CLCN2, HMMR, ZWILCH, LPCAT1, BRIP1, VRK1, SLC12A7, CDT1, ESPL1, PFKFB4, XRCC2, DCLRE1B, CCNA2, CNOT10, WASF1, BLM, RFC3, AUNIP, TMEM183A, ARPC1A, RPA3, CHAF1B, CENPM, SKA1, DNA2, MPHOSPH9, KIFC1, PLCH1, UNG, HMGCS1, PARP1, WDR3, ADAM2, AURKA, CHAC2, C4orf46, IFT56, ZFP64, C9orf40, HMGB2, R3HDM1, CDCA8, DBF4, NSD2, LRR1, CDKN2C, MAD2L1, TTF2, MEX3A, PLK1, CKAP2, LLGL1, KIF20A, POLR3C, LRP8, CCT6A, EME1, PSMD11, CIT, CDKN2D, RRM1, SUV39H1, CAD, WDR70, YBX1, STIL, TMEM62, RIPPLY3, COLGALT1, NDC80, POLR1G, RNASEH2A, PLEKHA8, NASP, ENO1, NEK2, H2AZ1, CENPW, ELOVL6, RAD51AP1, CTPS1

Column: 12967_2021_2870_MOESM6_ESM.xlsx-Sheet1-13q14_13
Caption: of gene CNVs, amplification and deletion (Additional file 5: Table S3 and Additional file **6**)  Additional file 6. Table S4. The result of copy number deletion in the genome location of the stemness genes in the MEmagenta module
Genes (14): RUBCNL, ERICH6B, LCP1, GPALPP1, GTF2F2, LRRC63, CBY2, COG3, TPT1, CPB2, ZC3H13, KCTD4, SIAH3, SLC25A30

Column: 12967_2021_2870_MOESM6_ESM.xlsx-Sheet1-16q24_1
Genes (24): COX4I1, TAF1C, FOXC2, FOXF1, MTHFSD, ADAD2, GSE1, USP10, KLHL36, KIAA0513, DNAAF1, COTL1, HSDL1, MEAK7, ATP2C2, ZDHHC7, IRF8, WFDC1, EMC8, CIBAR2, GINS2, KCNG4, CLMB, CRISPLD2

Column: 12967_2021_2870_MOESM6_ESM.xlsx-Sheet1-17q21_31
Genes (17): HROB, FZD2, HDAC5, GRN, ITGA2B, LSM12, FAM171A2, ATXN7L3, TMUB2, G6PC3, UBTF, RUNDC3A, SLC25A39, ASB16, GPATCH8, TMEM101, SLC4A1

Column: 12967_2021_2870_MOESM6_ESM.xlsx-Sheet1-8p21_3
Genes (21): C8orf58, PPP3CC, TNFRSF10D, CCAR2, TNFRSF10B, CHMP7, ENTPD4, RHOBTB2, TNFRSF10C, NKX3-1, SLC39A14, R3HCC1, EGR3, NKX2-6, TNFRSF10A, LOXL2, SORBS3, PEBP4, BIN3, SLC25A37, PDLIM2

Column: 12967_2021_2870_MOESM6_ESM.xlsx-Sheet1-11q23_2
Genes (8): HTR3A, ZBTB16, NNMT, HTR3B, RBM7, C11orf71, USP28, CLDN25

Column: 12967_2021_2870_MOESM6_ESM.xlsx-Sheet1-5q11_2
Genes (9): MAP3K1, GPBP1, ANKRD55, ACTBL2, SETD9, MIER3, IL6ST, DDX4, IL31RA

Column: 12967_2021_2870_MOESM6_ESM.xlsx-Sheet1-1q42_3
Genes (67): GGPS1, IBA57, GALNT2, WNT3A, TSNAX, SLC35F3, OBSCN, SIPA1L2, JMJD4, CAPN9, PGBD5, ACTA1, AGT, TBCE, TTC13, ITPKB, KCNK1, B3GALNT2, TRIM67, TRIM17, MAP3K21, C1orf35, ARID4B, COA6, H3-4, IRF2BP2, NTPCR, NUP133, RNF187, RAB4A, URB2, TARBP1, ARV1, TOMM20, RHOU, GJC2, GUK1, SNAP47, GNG4, ABCB10, C1orf198, FAM89A, SPRTN, WNT9A, GNPAT, FSAF1, COQ8A, MRPL55, MAP10, TRIM11, DISC1, H2AC25, CCSAP, TAF5L, CDC42BPA, H2BC26, RBM34, LYST, EXOC8, EGLN1, PCNX2, ZNF678, PSEN2, PRSS38, NID1, COG2, ARF1

Column: 12967_2021_2870_MOESM6_ESM.xlsx-Sheet1-18q22_1
Genes (61): TIMM21, ZCCHC2, TMX3, SERPINB5, MBP, PTGR3, PHLPP1, PMAIP1, SERPINB12, CDH19, SERPINB3, MC4R, PIGN, BCL2, RBFA, KCNG2, SERPINB8, CYB5A, CNDP2, CBLN2, DSEL, SERPINB10, GALR1, SERPINB13, CCBE1, SERPINB7, PARD6G, RTTN, KDSR, ZNF516, CDH7, CCDC102B, NETO1, SALL3, RELCH, CTDP1, CDH20, TXNL4A, SERPINB11, TNFRSF11A, DOK6, CD226, HSBP1L1, DIPK1C, VPS4B, TSHZ1, SOCS6, ATP9B, ZNF236, C18orf63, SERPINB4, RNF152, SMIM21, ZNF407, NFATC1, SLC66A2, ADNP2, SERPINB2, CNDP1, FBXO15, HMSD

Column: 12967_2021_2870_MOESM6_ESM.xlsx-Sheet1-4q28_1
Genes (44): MAD2L1, TNIP3, MFSD8, SEC24D, INTU, CCNA2, IL21, NUDT6, SYNPO2, SMIM43, MYOZ2, LARP1B, IL2, AFG2A, EXOSC9, USP53, SCLT1, QRFPR, ABHD18, FABP2, BLTP1, PLK4, ADAD1, SPRY1, PRSS12, TRAM1L1, SLC25A31, BBS7, PGRMC2, FGF2, BBS12, FAT4, C4orf33, TRPC3, ANKRD50, PDE5A, HSPA4L, NDST3, PRDM5, ARLN, ANXA5, METTL14, JADE1, NDNF

Column: 12967_2021_2870_MOESM6_ESM.xlsx-Sheet1-11p11_2
Genes (58): CKAP5, CRY2, ATG13, ACP2, CHST1, LARGE2, ACCS, C11orf96, MYBPC3, CELF1, CREB3L1, KBTBD4, FAM180B, FNBP4, NR1H3, OR4B1, ARFGAP2, EXT2, ALX4, PEX16, DDB2, RAPSN, HSD17B12, NUP160, PTPRJ, TSPAN18, ZNF408, MDK, CSTPP1, MADD, TTC17, ACCSL, PSMC3, MTCH2, AMBRA1, SLC39A13, HARBI1, PRDM11, DGKZ, C1QTNF4, SYT13, CD82, PACSIN3, AGBL2, ALKBH3, SLC35C1, ARHGAP1, TP53I11, FREY1, MAPK8IP1, LRP4, PTPMT1, NDUFS3, SPI1, F2, API5, CHRM4, PHF21A

Column: 12967_2021_2870_MOESM6_ESM.xlsx-Sheet1-12q24_33
Genes (44): ANHX, ZNF26, TMEM132C, TMEM132B, SLC15A4, SFSWAP, ZNF140, ZNF891, PIWIL1, LRCOL1, RFLNA, GOLGA3, EP400, MMP17, POLE, UBC, DHX37, FBRSL1, BRI3BP, PGAM5, GLT1D1, RAN, SCARB1, STX2, ZNF664, RIMBP2, NCOR2, PXMP2, ANKLE2, TMEM132D, GALNT9, P2RX2, ADGRD1, ZNF84, CHFR, ULK1, ZNF268, PUS1, FZD10, NOC4L, DDX51, ZNF605, ZNF10, AACS

Column: 12967_2021_2870_MOESM6_ESM.xlsx-Sheet1-5q13_2
Genes (26): SMN1, SLC30A5, BDP1, NAIP, SMN2, SERF1B, PTCD2, CDK7, OCLN, RAD17, SERF1A, MRPS27, CARTPT, GTF2H2, GTF2H2C_2, KGD4, MAP1B, CENPH, AK6, MARVELD2, CCNB1, MCCC2, ZNF366, CCDC125, GTF2H2C, TAF9

Column: 12967_2021_2870_MOESM6_ESM.xlsx-Sheet1-1p22_1
Genes (24): TLCD4-RWDD3, TLCD4, MTF2, DNTTIP2, GFI1, FNBP1L, DIPK1A, EVI5, F3, ABCA4, ARHGAP29, CCDC18, RPL5, BCAR3, CNN3, RPAP2, ABCD3, PTBP2, ALG14, GCLM, SLC44A3, DR1, TMED5, RWDD3

Column: 12967_2021_2870_MOESM6_ESM.xlsx-Sheet1-6p24_3
Genes (10): SSR1, F13A1, NRN1, RIOK1, LY86, CAGE1, DSP, SNRNP48, RREB1, FARS2

Column: 12967_2021_2870_MOESM6_ESM.xlsx-Sheet1-13q22_1
Genes (19): KLF12, PIBF1, MYCBP2, CLN5, BORA, LMO7, FBXL3, UCHL3, DIS3, MZT1, SCEL, SLAIN1, KCTD12, TBC1D4, DACH1, ACOD1, EDNRB, KLF5, COMMD6

Column: 12967_2021_2870_MOESM6_ESM.xlsx-Sheet1-3q29
Genes (29): RUBCN, MUC4, DLG1, BDH1, SLC51A, TNK2, PIGZ, SENP5, TM4SF19, DYNLT2B, FBXO45, FYTTD1, APOD, NCBP2, MUC20, CEP19, PIGX, UBXN7, SMCO1, PPP1R2, MELTF, PAK2, WDR53, TFRC, NCBP2AS2, RNF168, PCYT1A, ZDHHC19, NRROS

Column: 12967_2021_2870_MOESM6_ESM.xlsx-Sheet1-2p21
Genes (53): GEMIN6, TMEM178A, MTA3, CYP1B1, GALM, SLC3A1, SRSF7, HEATR5B, SIX2, C1GALT1C1L, LRPPRC, HAAO, EML4, ABCG8, CEBPZ, SRBD1, PKDCC, MORN2, NDUFAF7, ABCG5, QPCT, KCNG3, THADA, OXER1, CDC42EP3, CEBPZOS, PREPL, CDKL4, SLC8A1, DHX57, SULT6B1, PRKCE, PRKD3, HNRNPLL, SIX3, THUMPD2, ARHGEF33, COX7A2L, MAP4K3, CAMKMT, EPAS1, DYNC2LI1, PPM1B, TMEM247, EIF2AK2, SOS1, ZFP36L2, ATP6V1E2, RMDN2, PLEKHH2, STRN, ATL2, GPATCH11

Column: 12967_2021_2870_MOESM6_ESM.xlsx-Sheet1-1q23_1
Genes (9): FCRL5, FCRL1, FCRL4, ETV3L, FCRL3, ETV3, CD5L, ARHGEF11, FCRL2

Column: 12967_2021_2870_MOESM5_ESM.xlsx-Sheet1-11q13_2
Caption: Fig. S2a. In the two kinds of gene CNVs, amplification and deletion (Additional file **5**)  Additional file 5. Table S3. The result of copy number amplification in the genome location of the stemness genes in the MEmagenta module
Genes (5): CLCF1, POLD4, SSH3, ANKRD13D, GRK2

Column: 12967_2021_2870_MOESM5_ESM.xlsx-Sheet1-1q22
Genes (12): KRTCAP2, MTX1, PKLR, FDPS, TRIM46, ENTREP3, CLK2, SCAMP3, MUC1, THBS3, HCN3, GBA1

Column: 12967_2021_2870_MOESM5_ESM.xlsx-Sheet1-3q26_2
Genes (9): PHC3, SEC62, LRRIQ4, MYNN, LRRC31, LRRC34, SAMD7, ACTRT3, GPR160

Column: 12967_2021_2870_MOESM5_ESM.xlsx-Sheet1-16q11_2
Genes (7): GPT2, ORC6, MYLK3, HDIP1, VPS35, NETO2, DNAJA2

Column: 12967_2021_2870_MOESM5_ESM.xlsx-Sheet1-19q13_43
Genes (11): GALP, ZSCAN5A, ZSCAN5B, ZNF444, ZNF667, NLRP13, NLRP5, ZNF583, NLRP8, ZNF787, ZNF582

Column: 12967_2021_2870_MOESM5_ESM.xlsx-Sheet1-12q23_1
Genes (37): TMCC3, NEDD1, VEZT, ELK3, PLXNC1, METAP2, FGD6, LTA4H, NDUFA12, NUDT4, DEPDC4, AMDHD1, SLC25A3, APAF1, CEP83, SNRPF, NR2C1, SLC17A8, CDK17, ACTR6, NTN4, SOCS2, ANKS1B, SCYL2, USP44, CCDC38, CFAP54, NR1H4, CRADD, MRPL42, UBE2N, TMPO, IKBIP, EEA1, GARIN6, HAL, BLTP3B

Column: 12967_2021_2870_MOESM5_ESM.xlsx-Sheet1-7q22_1
Genes (38): PON1, ARPC1B, TRRAP, PTCD1, ATP5MF, SEM1, CASD1, BHLHA15, LMTK2, BUD31, PPP1R9A, PDAP1, OCM2, TMEM130, BAIAP2L1, TAC1, ARPC1A, BRI3, ATP5MF-PTCD1, CPSF4, PEG10, DLX6, DLX5, ZNF394, SDHAF3, PON3, SGCE, ASNS, SMURF1, SLC25A13, ZNF789, DYNC1I1, KPNA7, TECPR1, NPTX2, PDK4, ASB4, PON2

Column: 12967_2021_2870_MOESM5_ESM.xlsx-Sheet1-8q22_1
Genes (118): GDAP1, ZBTB10, INTS8, RBIS, OSR2, PKIA, NBN, RIDA, NIPAL2, GDF6, C8orf88, MMP16, CA13, NECAB1, CA1, LY96, RAD54B, SNX16, RPL30, RMDN1, PEX2, NCALD, ATP6V0D2, SDC2, DPY19L4, ZNF704, PLEKHF2, CRISPLD1, E2F5, DECR1, POP1, OSGIN2, UBE2W, LRRCC1, STAU2, RNF19A, CNBD1, RUNX1T1, STK3, JPH1, CPQ, HEY1, IL7, COX6C, FABP4, TMEM67, MTERF3, VPS13B, POLR2K, RALYL, HNF4G, TRIQK, CA3, CA2, CIBAR1, ZC2HC1A, ELOC, ERICH5, CPNE3, SNX31, LRRC69, C8orf89, CALB1, ZFHX4, PMP2, FABP12, CFAP418, PI15, SLC10A5, SLC26A7, NDUFAF6, OTUD6B, MATN2, SBSPON, TMEM64, PTDSS1, VIRMA, YWHAZ, KCNS2, MRPS28, DCAF4L2, GEM, TSPYL5, MTDH, GRHL2, CCNE2, PDP1, PIP4P2, RPL7, LAPTM4B, SLC7A13, ANKRD46, PABPC1, PAG1, TMEM70, FSBP, RDH10, CDH17, RIPK2, IMPA1, ESRP1, TP53INP1, ZFAND1, UQCRB, FABP9, TPD52, CHMP4C, TERF1, RBM12B, FBXO43, ZNF706, CNGB3, FABP5, STMN2, PSKH2, RGS22, SPAG1, WWP1

Column: 12967_2021_2870_MOESM5_ESM.xlsx-Sheet1-5q33_3
Genes (181): ITK, IL12B, FAXDC2, TSPAN17, SLU7, CYFIP2, SCGB3A1, BTNL9, ADRA1B, ZBED8, BTNL3, RARS1, PRELID1, ZNF354A, RNF145, LARP1, RNF130, UNC5A, HMMR, SQSTM1, TIMD4, PHYKPL, ZNF354B, TLX3, MRNIP, SNCB, TRIM52, ZNF354C, GRIA1, SPDL1, DUSP1, MED7, FGF18, ZNF346, RGS14, C5orf58, ZNF454, ERGIC1, SAP30L, DOK3, HRH2, TMED9, HIGD2A, OR2Y1, PPP1R2B, MFAP3, MAT2B, PWWP2A, ATP10B, FBXW11, GFPT2, CDHR2, ZNF879, TENM2, RANBP17, CANX, GMCL2, HAVCR1, GPRIN1, CCNG1, DDX41, DRD1, LMAN2, EIF4E1B, RACK1, KIAA1191, C5orf52, SH3PXD2B, RUFY1, GRK6, FNDC9, GABRA6, FABP6, NKX2-5, UBTD2, CLINT1, CPLX2, ARL10, ADAMTS2, FLT4, GEMIN5, TRIM41, INSYN2B, PTTG1, RASGEF1C, MGAT1, NHP2, NEURL1B, FGFR4, SMIM23, THOC3, DOCK2, CCNJL, MRPL22, WWC1, GARIN3, PANK3, RNF44, CLK4, THG1L, MAML1, ATP6V0E1, FAM153A, FAM114A2, GABRP, OR2V2, GABRG2, MSX2, CPEB4, NUDCD2, HAND1, STK10, SGCD, CREBRF, PFN3, F12, ADAM19, HNRNPAB, NMUR2, HNRNPH1, UIMC1, TRIM7, LCP2, FAF2, NOP16, KCNMB1, NSG2, FAM193B, PDLIM7, RPL26L1, BOD1, MGAT4B, SLC34A1, FOXI1, RMND5B, ZFP2, FBLL1, GALNT10, MAPK9, UBLCP1, C1QTNF2, BTNL8, HAVCR2, EBF1, OR4F29, DBN1, NSD1, C5orf47, OR4F16, CBY3, PROP1, NIPAL4, B4GALT7, N4BP3, HK3, NPM1, PRR7, GABRB2, CLTB, CNOT8, SOX30, LTC4S, RAB24, BNIP1, KCNIP1, CNOT6, MXD3, LSM11, SIMC1, OR2V1, GABRA1, SLIT3, TBC1D9B, KIF4B, COL23A1, GRM6, STC2, SFXN1, ZFP62, TTC1, EFCAB9

Column: 12967_2021_2870_MOESM5_ESM.xlsx-Sheet1-9q34_11
Genes (40): COQ4, GOLGA2, SLC25A25, GARNL3, ZNF79, AK1, SWI5, TRUB2, CDK9, ZBTB34, RPL12, ODF2, EEIG1, CIZ1, LRSAM1, SH2D3C, LCN2, PTGES2, TTC16, ST6GALNAC6, SLC2A8, STXBP1, NIBAN2, PIP5KL1, BBLN, DNM1, FPGS, DPM2, PTRH1, RALGPS1, TOR2A, SLC27A4, NAIF1, ANGPTL2, CFAP157, ZBTB43, ST6GALNAC4, URM1, ENG, CERCAM

Column: 12967_2021_2870_MOESM5_ESM.xlsx-Sheet1-4p16_3
Genes (31): UVSSA, RNF212, LETM1, TMEM129, TMEM175, ZNF141, IDUA, GAK, NSD2, ZNF721, MYL5, PCGF3, NKX1-1, MAEA, CTBP1, ZNF718, CPLX1, FGFRL1, ZNF595, FGFR3, TACC3, PDE6B, ZNF732, ATP5ME, SLC26A1, FAM53A, SPON2, PIGG, SLBP, DGKQ, SLC49A3

Column: 12967_2021_2870_MOESM5_ESM.xlsx-Sheet1-16p13_3
Genes (8): NUBP2, CRAMP1, MAPK8IP3, EME2, IGFALS, NME3, SPSB3, MRPS34

Column: 12967_2021_2870_MOESM5_ESM.xlsx-Sheet1-12q13_13
Genes (14): KRT7, KRT81, TAMALIN, KRT80, KRT84, KRT83, NR4A1, ACVRL1, FIGNL2, ANKRD33, KRT86, ACVR1B, KRT85, ATG101

Column: 12967_2021_2870_MOESM5_ESM.xlsx-Sheet1-21q22_3
Genes (5): FAM3B, MX1, TMPRSS2, BACE2, MX2

Column: 12967_2021_2870_MOESM5_ESM.xlsx-Sheet1-13q12_11
Genes (17): MPHOSPH8, PSPC1, MRPL57, IFT88, GJB6, GJB2, EEF1AKMT1, ZMYM2, XPO4, LATS2, SAP18, TPTE2, CRYL1, SKA3, ZMYM5, GJA3, IL17D
